Paper: PMC11239810
Gene lists read by software from the paper's tables and supplementary files (Rummagene). Names were converted to human gene symbols, whatever the organism studied; row order is not kept.

Column: 41598_2024_66388_MOESM1_ESM.xlsx-con-Gene
Genes (604): A2M, ABCD3, ABCF1, ABCF2, ABLIM1, ACTA1, ACTB, ACTBL2, ACTC1, ACTG1, ACTG2, ACTN1, ACTN4, ACTR2, ACTR3, ADD1, AGK, AHCY, AHSA1, ALB, ALDH2, ALDOA, ALOX12B, ALYREF, AMOT, ANKK1, ANKRD40, ANXA1, ANXA2, AP1G1, AP2A2, AP2B1, AP2M1, APOA1, ARCN1, ARF3, ARF4, ARG1, ARGLU1, ARHGEF25, ARL6IP4, ARPC1A, ARPC1B, ARPC2, ARPC3, ARPC4, ARPC5, ARPC5L, ASNS, ATAD3A, ATAD3B, ATP1A1, ATP5F1A, ATP5F1B, ATP5F1C, ATP5MF, ATP5PO, ATP6V1B1, ATP8A1, AZGP1, BCAR1, BLMH, BUB3, C11orf98, C1QB, C1QBP, C1orf35, C3, C4A, CACTIN, CAD, CAPRIN1, CAPZA1, CAPZA2, CAPZB, CASP14, CAT, CCT2, CCT3, CCT4, CCT8, CDK11B, CDK20, CDK4, CELA3A, CFL1, CFL2, CHCHD3, CHERP, CKB, CLK3, CLTC, CNP, COPA, COPG2, COPS3, CORO1C, CPNE3, CPSF1, CPSF2, CPSF4, CPSF6, CSNK1A1, CSNK1D, CSTA, CTPS1, CTTN, CWC25, CWF19L2, CYB5R3, DAPK3, DBN1, DCD, DDX1, DDX17, DDX21, DDX39B, DDX3X, DDX41, DDX46, DDX5, DEK, DES, DHX15, DHX35, DHX40, DHX8, DHX9, DIMT1, DIRAS2, DIS3, DNAJA1, DOCK6, DOCK7, DPM1, DSC1, DSG1, DSG2, DSP, EEF1A1, EEF1B2, EEF1G, EEF2, EFHD1, EFHD2, EIF2S1, EIF2S2, EIF2S3, EIF3A, EIF3D, EIF3F, EIF3G, EIF4A1, EIF4A3, EIF5A, EIF5B, ELAVL1, EMD, ENO1, ENO3, EPB41L5, ERH, EWSR1, EXOSC4, EZR, FABP5, FAF2, FAM133B, FAM184B, FARSA, FASN, FAU, FBL, FBLL1, FIP1L1, FLG2, FLII, FLNA, FLNB, FLOT1, FN1, FUS, FXR1, G3BP1, GAPDH, GAPDHS, GAR1, GARS1, GAS2L3, GIPC1, GJA1, GJC1, GNAI2, GNAI3, GNAS, GNB1, GNL3, GPATCH1, GSN, GTF2I, H1-0, H1-10, H1-2, H1-4, H2AC8, H2BC12, HACD3, HADHA, HADHB, HBA2, HBB, HLA-C, HNRNPA1, HNRNPA2B1, HNRNPA3, HNRNPC, HNRNPDL, HNRNPF, HNRNPH1, HNRNPH3, HNRNPK, HNRNPM, HNRNPR, HNRNPU, HNRNPUL1, HP, HRNR, HSP90AA1, HSP90AB1, HSP90B1, HSPA5, HSPA8, HSPA9, HSPD1, IDH2, IGF2BP1, ILF2, ILF3, IMMT, IMPDH2, IRS4, ITCH, ITPR1, ITPR2, ITPR3, ITPRID2, JUP, KBTBD3, KBTBD4, KEAP1, KHDRBS1, KIF23, KIF2A, KPLCE, KPNA2, KRT1, KRT10, KRT14, KRT16, KRT17, KRT2, KRT5, KRT6A, KRT6B, KRT74, KRT77, KRT78, KRT80, KRT9, LAP3, LARP1, LARP4, LBR, LDHB, LETMD1, LIMA1, LIMCH1, LLPH, LMNA, LMO7, LRCH2, LRCH3, LRPPRC, LRRC59, LRRFIP2, LTF, LTV1, LUC7L, LUC7L2, LUC7L3, LUZP1, LYN, LYZ, MAT2A, MATR3, MAZ, MCM3, MCM4, MCM7, MDH2, MGST3, MICAL3, MPG, MPRIP, MYH10, MYH11, MYH14, MYH9, MYL12B, MYL6, MYL6B, MYO18A, MYO1B, MYO1C, MYO1D, MYO1E, MYO5A, MYO5B, MYO5C, MYO6, NACA, NAP1L1, NEXN, NKAP, NKAPD1, NME1, NOB1, NONO, NPEPL1, NPM1, NPM3, NRDE2, NSUN5, NUCLEOLIN, NUDT21, OSBPL8, P4HB, PABPC1, PAICS, PARP1, PAWR, PAXBP1, PCBP1, PCBP2, PCM1, PCMT1, PCNA, PDE4DIP, PDHB, PERP, PGAM5, PGM1, PHGDH, PIP, PKM, PKP1, PLS3, POLDIP3, PPIA, PPIB, PPIL4, PPP1CB, PPP1CC, PPP1R12A, PPP1R12B, PPP1R9A, PPP1R9B, PPP2R1A, PPP3CB, PRDX1, PRDX2, PRDX6, PRMT5, PRNP, PRP4K, PRPF19, PRPF38B, PRPF40A, PRPF8, PRPS1, PSMA4, PTBP1, PUF60, PZP, RAB10, RAB11FIP5, RAB2A, RACGAP1, RACK1, RAI14, RAN, RBBP4, RBBP6, RBM14, RBM17, RBM25, RBM39, RBMX, RCC2, RIOK1, RP9, RPL10, RPL10A, RPL11, RPL12, RPL13, RPL13A, RPL14, RPL15, RPL17, RPL18, RPL18A, RPL19, RPL21, RPL22, RPL22L1, RPL23, RPL23A, RPL24, RPL26L1, RPL27, RPL27A, RPL28, RPL29, RPL3, RPL31, RPL32, RPL34, RPL35, RPL35A, RPL36, RPL36A, RPL37A, RPL38, RPL39, RPL4, RPL5, RPL6, RPL7, RPL7A, RPL8, RPLP0, RPLP1, RPLP2, RPS10, RPS11, RPS12, RPS13, RPS14, RPS15, RPS15A, RPS16, RPS17, RPS18, RPS19, RPS2, RPS20, RPS23, RPS24, RPS25, RPS26, RPS27, RPS28, RPS3, RPS3A, RPS4X, RPS5, RPS6, RPS7, RPS8, RPS9, RPSA, RRAS2, RSRC2, RTCB, RTRAF, RUVBL1, RUVBL2, RYR1, S100A7, S100A8, S100A9, SAMM50, SCRIB, SEMG1, SEMG2, SERBP1, SERPINA1, SERPINA3, SERPINB12, SERPINB3, SERPINC1, SF1, SF3B1, SF3B2, SF3B3, SF3B4, SF3B6, SFPQ, SFSWAP, SH3BGRL2, SIPA1L3, SKP1, SLC16A1, SLC1A5, SLC25A1, SLC25A11, SLC25A3, SLC25A4, SLC25A5, SLC25A6, SMPDL3B, SMTN, SND1, SNRNP200, SNRPB, SNRPD3, SPECC1L, SPTAN1, SPTBN1, SQSTM1, SREK1, SRP14, SRPK1, SRRM1, SRRM2, SRSF1, SRSF11, SRSF3, SRSF6, SRSF7, SSRP1, STAU1, STEEP1, STOML2, SUB1, SUPT16H, SVIL, TAF2, TARDBP, TCOF1, TCP1, TF, TFAM, TFG, TGM3, THOC2, THOC3, THOC6, THRAP3, TIAL1, TJP1, TMA16, TMEM33, TMOD1, TMOD2, TMOD3, TMPO, TOLLIP, TOM1, TOM1L2, TOP1, TPI1, TPM1, TPM2, TPM3, TPM4, TRA2A, TRA2B, TRAP1, TRIM21, TSR1, TSR3, TUBA1B, TUBB, TUBB2A, TUBB4B, TUFM, TWF1, TWF2, TXN, U2AF1, U2AF2, U2SURP, UACA, UBB, UBR3, UNC45A, UQCRC2, VCP, VDAC2, VIM, VTN, WDR6, WDR77, WDR83, XRCC6, YBX1, YES1, YWHAE, YWHAG, YWHAQ, YWHAZ, ZCCHC17

Column: 41598_2024_66388_MOESM2_ESM.docx-0-genes
Genes (14): CCL2, CD163, CD80, CD86, CXCL10, CXCL11, CXCL9, IL10, IL6, IRF1, IRF8, MRC1, STAT1, TRIM59
